Paper: PMC11390957
Source: Rummagene, which extracts columns of genes from supplementary tables. Genes are given as human symbols even where the study used another organism, and not in the table's order.

Column: 41598_2024_70795_MOESM3_ESM.xlsx-CNVkit-Unnamed_3
Genes (25): PEX7, PCDH15, NOTCH3, FGF3, KDM3B, JAG2, CASK, BCR, CIB2, PTPRQ, COL1A2, PNPT1, GSTM1, ABCC1, ROR1, VANGL2, TNFRSF11A, NCOA3, CACNG2, SHANK3, OPA1, DVL1, NEU1, CPLANE1, FOXF2

Column: 41598_2024_70795_MOESM3_ESM.xlsx-CoNIFER-Gene
Genes (63): KIF7, ESPN, HSD17B4, OPA1, SUCLA2, SDHA, STRC, CPLANE1, UBR1, BBS4, COL1A2, NEU1, FOXG1, GIPC3, NFIX, DVL1, FMR1, TOP2B, FASTKD2, CACNG2, VANGL2, SLC12A2, PCDH15, ABCC1, NAA10, COQ2, IFT88, ASPA, PTPRQ, OC90, PNPT1, JAG2, KYNU, BCR, COL11A1, SHANK3, CASK, APAF1, PHF6, FANCD2, SEMA3E, DHX16, TK2, DDR1, RDX, NIPBL, CREBBP, ORC1, ROR1, COA8, COL9A3, NOTCH3, FRAS1, KDM3B, OTOA, PEX7, PPIP5K2, GRID1, FOXF2, GSTM1, MYO3A, NCOA3, PRKDC
